Gene lists read by software from the paper's tables and supplementary files (Rummagene). Names were converted to human gene symbols, whatever the organism studied; row order is not kept.

Genes (13): ADAM10, APP, APPL1, APPL2, ATG5, ATG7, BACE1, CTSD, GAPDH, GFAP, IDE, LAMP1, MAP1LC3B
Column: ACEL-20-e13514-s002.docx-2-Antibody
Caption: vascular dementia were first selected as significant brain atrophy shown with MRI results (Table **S1, S2**)  Table S1‐S3  Click here for additional data file

Paper: PMC8672778
